Gene lists read by software from the paper's tables and supplementary files (Rummagene). Names were converted to human gene symbols, whatever the organism studied; row order is not kept.

Genes (17): STAR, PINK1, PARK7, TFAM, COQ5, SDHAF2, CLPX, SDHB, PDK4, ERAL1, UQCRC2, GLS, PMPCA, PMPCB, ACO2, MRPL22, SLC2A1
Column: sciadv.aeg4754_sm.pdf-0-Unnamed_0

Genes (36): MRPL37, MRPL48, MRPS30, MRPL21, MRPL49, COA8, MRPS7, DAP3, RBFA, MRPL30, MRPL51, MRPL9, POLRMT, MRPL22, DLST, PTCD3, MRPS14, SOD2, MRPS27, MRPL39, MRPL43, MRPL44, MRPS28, HSPD1, MRPL46, MRM1, MRPL11, PHB2, CLPB, NUDT13, PHB1, MRPL3, MRPL1, DDX28, MRPL55, MRPS9
Column: sciadv.aeg4754_sm.pdf-1-ALD4

Genes (34): TCAIM, MRPS6, CLPX, MRPL13, SLIRP, NSUN4, METAP1, MTRF1L, MTO1, NARS2, ATF5, GTPBP3, GFM2, TFB2M, PDSS2, DARS2, GRSF1, MRPS11, CLPP, TRMU, TRUB2, QRSL1, MTPAP, TRMT2B, PYCR2, POLG, MOCS1, EARS2, RBFA, NOA1, MRPS25, MIPEP, MTG1, UQCC2
Column: sciadv.aeg4754_sm.pdf-2-LACTB2

Genes (24): NDUFB9, NDUFA7, NDUFB4, NDUFA10, NDUFC2, NDUFA9, NDUFA1, NDUFA8, NDUFA12, NDUFB11, NDUFB8, NDUFB7, NDUFB3, NDUFB2, NDUFB10, NDUFS1, NDUFA5, NDUFB6, MT-ND1, NDUFA6, NDUFA13, NDUFA2, NDUFB5, NDUFA11
Column: sciadv.aeg4754_sm.pdf-4-Protein

Genes (34): COX5B, UQCR10, COX6B1, UQCRC1, COX4I1, NDUFS4, COX5A, NDUFV1, ATP5F1E, NDUFS7, UQCR11, NDUFV3, UQCRHL, MT-ATP6, NDUFV2, CYC1, NDUFS6, COX7C, UQCRH, ATP5F1D, COX6A1, NDUFS5, UQCRFS1, SDHB, NDUFS3, ATP5F1B, UQCRQ, SDHD, COX6C, UQCRC2, NDUFS8, UQCRB, ATP5F1A, SDHA
Column: sciadv.aeg4754_sm.pdf-5-NDUFS2

Genes (9): ATP5PD, ATP5MG, ATP5PB, ATP5PO, ATP5MF, ATP5PF, DMAC2, ATP5MC2, ATP5ME
Column: sciadv.aeg4754_sm.pdf-6-ATP5J2

Paper: PMC13787484
